Paper: PMC9549658
Source: Rummagene, which extracts columns of genes from supplementary tables. Genes are given as human symbols even where the study used another organism, and not in the table's order.

Column: 13287_2022_3182_MOESM4_ESM.xlsx-Taul1-Locus
Caption: results at high resolution level (unpublished data, Stem Cell Registry, Finland) were available from 13,79**4**  Additional file 4: Table 4. Additional Table 4 HLA allele count and allele frequencies in imputed data set (N = 20737). Corresponding known HLA allele frequencies in Finland (Stem Cell Registry, unpublished data) are shown as reference allele frequencies. No reference allele frequency was available for the alleles HLA-C*17:03 and HLADPB1* 105:01 or for the alleles of which imputation result remained in low resolution level
Genes (7): HLA-B HLA-A HLA-DQA1 HLA-DRB1 HLA-DQB1 HLA-C HLA-DPB1
